Paper: PMC5450181
Gene lists read by software from the paper's tables and supplementary files (Rummagene). Names were converted to human gene symbols, whatever the organism studied; row order is not kept.

Column: 12940_2017_262_MOESM8_ESM.xlsx-Sheet1-Gene_Information
Caption: compared the findings from our study with another epigenome-wide study by Broberg et al. [1**8**]  CpG sites consistent between Taiwanese and Rojas et al. study. (XLSX 12 kb)
Genes (12): ANK1, ANKRD11, CPNE7, ERCC6L2, HEXIM2, LMF1, LPCAT1, NIBAN2, POLR1D, PTGR3, SLC2A7, WDFY2

Column: 12940_2017_262_MOESM6_ESM.xlsx-Table_S2-CpG_Information
Caption: total, 579 CpG sites showed statistically significant associations at FDR of 0.05. Additional file **6**  CpG sites identified from Taiwanese study and replicated in NHBCS. (XLSX 70 kb)
Genes (234): ADARB2, ADGB, ADGRD1, ADRA1D, AIFM2, ALDOC, ALOX12, ANK3, ANKRD11, ANKRD13A, AOPEP, AP2A2, ARHGEF10L, B3GLCT, BAHCC1, BAZ2A, BMAL2, BST1, BTBD8, C4orf17, C4orf50, C5AR2, C6orf47, CALCB, CARS2, CBS, CCDC102A, CCDC40, CD81, CDH22, CDH4, CDK2AP1, CDKL4, CEP112, CFAP43, CHCHD2, CLEC14A, CLSTN2, COBL, COL9A2, CRTAC1, CSMD1, CWH43, DAZL, DMRTB1, DOK4, DOK6, DOT1L, DPYSL4, DYNLL1, EBF4, EFCAB13, EFNA2, EIF3M, ELP4, EMX1, EPDR1, EPHB3, EPHB4, ERCC6L2, FAM110B, FAM20B, FAM228A, FBRSL1, FBXL18, FGF3, FICD, FRMD5, GATB, GDNF, GDPD5, GET4, GOLGA3, GPR15LG, GRIN3B, GUSB, HEXIM2, HFM1, HGS, HOXD3, HRNR, HSPG2, ICAM5, IDO2, IFT140, IGFBP4, IL18RAP, IL40, ILF2, IMMP2L, INPP5A, IRAK1BP1, ISL2, ITPRIP, JARID2, JAZF1, KATNIP, KCNS2, KCNT1, KDM4B, KHSRP, KIAA1614, KIF13B, KIF26A, KLF15, KLHDC8B, KLHL30, KNTC1, KRTAP23-1, KSR1, LMF1, LPCAT1, LRMDA, LRP1, LRP5, LTBP2, LUM, MB21D2, MELK, MMEL1, MTHFD1, MTUS2, MYCN, MYH9, MYLIP, NALCN, NAV1, NFIX, NKX2-6, NOC4L, NOS1, NOTCH3, NOTCH4, NPBWR2, NPR3, NRBP2, NRG1, OCA2, ONECUT3, OR6C1, OSBPL7, PARD3, PDSS2, PDZD2, PHC3, PIEZO1, PIGR, PIM3, PKD2L2, PLEKHA7, PLK3, PMPCB, PNN, POLR1D, POM121L12, PPP1R3C, PPP2R2C, PRAM1, PRRC2B, PSD3, PTGR3, PTOV1, PTS, R3HCC1, RADIL, RBFA, RBFOX3, RFLNA, RNF103, RNF112, RNPEP, RPSA2, SACK1E, SAP18, SCAMP2, SCN7A, SDE2, SERPINB5, SETD1B, SFSWAP, SH3RF3, SLC22A3, SLC2A7, SLC9A4, SLIT2, SNX9, SOFU1, SOX5, SPDEF, SRCIN1, SSH3, STAG1, STC2, STK32C, SYT17, TBCD, TEAD1, TENT4A, TESK1, THSD7A, TMEM243, TMEM87B, TMT1A, TMT1B, TNKS, TNS3, TNXB, TP73, TPPP, TRERF1, TRIM31, TSPAN33, TSSC4, TUBGCP3, UBE3C, URB2, VGLL4, VPS9D1, WDFY2, WDR64, WEE1, WNT16, WWC2, XYLT1, ZCCHC2, ZCCHC24, ZDHHC1, ZNF514, ZNF549, ZNF671, ZNF681, ZNF697, ZNF835, ZSCAN16
